Source: Rummagene, which extracts columns of genes from supplementary tables. Genes are given as human symbols even where the study used another organism, and not in the table's order.

Genes (96): HLA-DQB1 CD14 CD7 KLRB1 CCL18 GLUL HLA-DQA1 XCL2 FN1 GPNMB ZNF331 C1QB MAN1A1 NHSL1 IFITM1 GCA NAMPT HLA-DRB1 KLRD1 BCL11B AUTS2 BNC2 VCAN CCL22 IFI27 RIPOR2 THBS1 IFITM2 CADM1 APOC1 ATP1B3 HLA-DPA1 CSF2RA GBE1 FMNL2 BRI3 CD83 KALRN CCL17 SYNE2 TIMP1 IL32 RGS2 TC2N FMN1 KCNJ15 GZMK CCL5 HS3ST2 C1QC GZMA GNLY BIRC3 CD3D LTB SKAP1 S100A9 ENOX1 TPRG1 SPRED1 LAMP3 FTL CD52 CD2 HLA-DRA MITF TXN S100A12 NRP1 SPP1 LGMN OLR1 NCAM1 RNASE1 VMO1 SLC40A1 ANKH BCL2 ANK3 C1QA NUPR1 IL1R2 PDE4B MT2A EPB41L3 NKG7 AREG THEMIS HLA-DPB1 APOE S100A8 TREM2 MNDA CD74 IDO1 LYZ
Column: 12886_2026_5278_MOESM1_ESM.xlsx-Sheet1-Unnamed_3; 12886_2026_5278_MOESM1_ESM.xlsx-Sheet1-Unnamed_4

Paper: PMC13794406
